Paper: PMC10186353
Gene lists read by software from the paper's tables and supplementary files (Rummagene). Names were converted to human gene symbols, whatever the organism studied; row order is not kept.

Column: Table_2.xlsx-Suppl_Tab_2-Unnamed_3
Caption: (130 up- and 138 down-regulated) identified as significantly differentially expressed (FDR < 0.01) ( **Supplementary Table 2**)  Click here for additional data file
Genes (252): ABI3BP, ACAN, ACTN1, ACTN4, ACTR1A, ADGRF5, AEBP1, AGT, ANK1, ANXA1, ANXA2, APLP1, APOBR, APOF, APP, AQP1, ARF1, ARHGDIA, ARMH4, ATP1A1, B2M, BASP1, BCHE, BGN, BTD, C4A, C8A, CA1, CADM1, CALR, CALU, CAMP, CAPZA1, CAPZB, CCT2, CCT7, CCT8, CD248, CD34, CD36, CD44, CD5L, CD81, CD99, CDC42, CDH13, CETP, CFHR1, CHGA, CHGB, CLEC11A, CLIC4, CLSTN1, CNDP1, COL12A1, COL18A1, COL5A2, COL6A1, COL6A3, COLEC10, COLEC11, COMP, COPZ1, CPN1, CPN2, CRTAC1, CSF1R, CUL5, DKK3, DMP1, ECM2, EEF1A1, EEF1D, EEF1G, ENO1, EZR, F10, F11R, F12, F13A1, F13B, F2, F5, F9, FBLN1, FCER1G, FERMT3, FGA, FGG, FLNA, FMOD, FN1, G3BP2, GAPDH, GCA, GDI2, GLIPR2, GNAI2, GNAI3, GNB1, GOLIM4, GOLM2, GP1BA, GSTP1, H3C15, H4C1, HABP2, HBA1, HBB, HBD, HCLS1, HEG1, HLA-A, HLA-B, HLA-C, HMGB1, HNRNPC, HPR, HSPA1B, HSPB1, HSPG2, ICAM1, ICAM2, IGFALS, IGFBP3, IGL, ITGB1, ITGB2, ITIH3, KLKB1, LAMB1, LASP1, LCP1, LDHA, LDHB, LGALS3BP, LRRFIP1, LRRN4, LTBP1, LYN, MADCAM1, MAPRE1, MARCKS, MASP1, MBL2, MGP, MIA3, MMP19, MMP2, MXRA5, MYH9, MYL12A, MYL6, NCAM1, NCAN, NEO1, NHERF1, NID1, NRP2, NUCB1, OMD, ORM1, ORM2, P4HB, PACSIN2, PCDH12, PCYOX1, PDGFRB, PGAM1, PGK1, PGLYRP2, PI16, PKM, PLEK, PLP2, PLTP, PLXDC1, PNP, PODXL, PON3, PRDX1, PRDX2, PRDX6, PRG4, PROC, PROS1, PROZ, PTMA, PTPRC, PTPRF, PTPRG, PTPRZ1, PZP, QSOX1, RAB5C, RAB7A, RAC1, RAC2, RALA, RHOG, RNH1, RPLP0, RPLP1, RPLP2, RTN3, RTN4, S100A4, S100A6, S100A9, SELL, SERPINA10, SERPINA4, SERPINB1, SERPIND1, SEZ6L, SEZ6L2, SHBG, SLC2A1, SLITRK1, SMC3, SNAP29, SNCA, SOD2, SPARC, SPARCL1, SPN, SPP1, SPP2, SPTA1, SRC, STOM, SUSD5, TALDO1, THBS3, THBS4, TLN1, TNXB, TPI1, TPM4, TUBA1B, TUBA4A, TUBB, TUBB4B, TXN, UBC, VCAM1, VCL, VGF, WDR1, YWHAE, YWHAG, YWHAZ

Column: Table_1.xlsx-Suppl_Tab_1-Unnamed_3
Caption: in SF vs paired PL, respectively. The list of modulated EV-prots is reported in **Supplementary Table 1**  Click here for additional data file
Genes (225): ABI3BP, ACAN, ACTA1, ACTN1, ACTR1A, ACTR2, ADAM10, AEBP1, ANK1, ANXA1, ANXA2, APLP1, APMAP, APOBR, APOD, APP, ARHGAP1, ARMH4, ARPC1B, ARPC2, ARPC3, ARPC4-TTLL3, ARPC5, ASPH, ATG3, ATP1A1, BASP1, BGN, BIN2, CA1, CADM1, CALU, CAMP, CAP1, CAPN1, CAT, CCT7, CCT8, CD14, CD151, CD248, CD36, CD44, CD58, CD81, CD9, CD99, CDC42, CFL1, CHGA, CHGB, CHST3, CLEC11A, CLIC4, CLSTN1, COL11A2, COL12A1, COL2A1, COL5A2, COL6A1, COL6A3, COLEC11, COMP, COPZ1, COTL1, CPB2, CRTAC1, CSF1, CSF1R, CSPG4, CSRP1, CST3, CUL5, DCTN2, EEF1A1, EEF1D, EFEMP1, EHD3, EZR, F10, F11R, F13A1, F2, F5, F9, FAP, FERMT3, FGA, FGFBP2, FLNA, FMOD, FN1, FSTL1, G3BP2, GCA, GLIPR2, GNA13, GNAI3, GNAQ, GOLIM4, GP1BA, GSTO1, H3C15, H4C1, HABP2, HBA1, HBB, HBD, HCLS1, HEG1, HLA-A, HLA-B, HLA-C, HMGB1, HNRNPC, HSPG2, ICAM1, ICAM2, ITGB1, ITGB2, ITIH3, JCHAIN, KIAA0513, LCP1, LDHB, LGALS3BP, LRP1, LRRFIP1, LTBP1, MAPRE1, MARCKS, MASP1, MMP2, MPP1, MXRA5, NCAM1, NHERF1, NID1, NID2, NME1-NME2, NUCB1, ORM2, P4HB, PACSIN2, PDIA3, PECAM1, PFN1, PLEK, PLTP, PLXDC1, PNP, PODXL, PPIA, PRDX2, PRDX6, PRG4, PRKAR1A, PROC, PROS1, PROZ, PSMA1, PSMA7, PSMB4, PTMA, PTPRC, PTPRG, PTPRJ, PTPRZ1, RAB10, RAB11B, RAB1B, RAP1B, RBP4, RHOG, RPLP0, RPLP1, RPLP2, RTN3, RTN4, S100A4, S100A6, S100A8, S100A9, SAA1, SELL, SERPINA1, SERPINA10, SERPINA5, SEZ6L2, SKAP2, SLC2A1, SLC2A3, SMC3, SNAP23, SNCA, SOD2, SPARC, SPARCL1, SPP1, SPTA1, SRC, STOM, STX7, STXBP2, TAGLN2, TGFBI, THBS3, THBS4, TLN1, TNXB, TPM3, TPM4, VASN, VASP, VCAM1, VCAN, VCL, VTN, WDR1, YWHAE, YWHAG, YWHAH, YWHAZ, ZG16B, ZYX

Column: Table_9.xlsx-Suppl_Tab_9-Unnamed_3
Caption: and 7 were exclusively expressed in PL_CTR as compared to SF_OJIA or PL_OJIA ( **Supplementary Table 9**)  Click here for additional data file
Genes (701): AAMP, ABCB6, ABI1, ACIN1, ACLY, ACO2, ACTR3, ADD1, ADD2, ADH5, ADRM1, AGFG1, AGRN, AHNAK, AK1, AKAP12, AKAP9, AKR7A2, ALAD, ALDH16A1, ALOX12, ANGPT1, ANGPTL3, ANGPTL4, ANGPTL6, ANK1, ANKRD44, ANO6, ANP32A, ANP32E, ANPEP, ANTXR2, ANXA1, ANXA11, ANXA3, ANXA4, ANXA5, ANXA6, ANXA7, AP1B1, AP3B1, AP3D1, AP3M1, AP3S1, APBB1IP, APEH, APLP1, APOA5, ARCN1, ARF4, ARF5, ARF6, ARHGAP18, ARHGAP30, ARHGAP45, ARIH1, ASPN, ATP1A1, ATP1B3, ATP2A3, ATP2B1, ATP2B4, ATP5F1A, ATP5PO, ATP6V0A1, ATP6V1A, ATP6V1E1, AZGP1, B3GNT2, BCAP29, BCAP31, BCHE, BCLAF1, BLMH, BNIP2, BSG, BST1, BST2, C11orf58, C1S, C5AR1, CA1, CA2, CALCOCO1, CALD1, CAMP, CAPG, CAPN2, CAPZA2, CAVIN1, CAVIN2, CBX3, CCAR1, CCAR2, CCDC9, CCT3, CCT4, CCT5, CCT6A, CCT7, CCT8, CD163, CD226, CD276, CD300A, CD3G, CD48, CD63, CD74, CD82, CD84, CDC37, CDC42, CDH1, CDH19, CDH23, CDK18, CERT1, CHL1, CHMP4B, CHMP6, CHST12, CILP, CILP2, CLDN3, CLDN5, CLEC1B, CLIC5, CLINT1, CLTC, CMPK1, CMTM5, CMTM6, CNDP2, CNN2, CNP, COL11A1, COL14A1, COL1A1, COL1A2, COL5A1, COL5A2, COL9A1, COLEC12, COPA, COPB1, COPB2, COPE, COPG1, COPZ1, CORO1C, COX4I1, CPM, CPNE3, CRIP1, CRIP2, CRKL, CRP, CSNK2A1, CSRP1, CSTB, CTSB, CTSD, CTSG, CTTN, CYBA, CYBB, CYBRD1, CYFIP1, CYRIB, DAAM1, DBN1, DBNL, DCD, DCTN1, DCTN3, DDAH2, DDB1, DIAPH1, DMTN, DNAJA2, DNAJC3, DNM1L, DNM2, DPYSL2, DR1, DRAP1, DRG2, DUSP3, ECE1, EEF1B2, EEF1D, EEF2, EFHD2, EFTUD2, EHD4, EIF2B1, EIF2B2, EIF2B3, EIF3A, EIF3B, EIF3C, EIF3D, EIF3E, EIF3F, EIF3G, EIF3H, EIF3I, EIF3K, EIF3L, EIF3M, EIF4A1, EIF4A3, EIF5B, EMCN, EMILIN2, ENDOD1, ENG, ENO2, EPB41L2, EPB41L3, EPB42, EPYC, ERAP1, ERBIN, ERMAP, ERN1, ERP44, EVI2B, FABP5, FAT1, FBP1, FCGR1A, FCGR2A, FCGR2B, FGFR1, FHL1, FIP1L1, FKBP15, FKBP8, FLT4, FMNL1, FNBP1, FPR1, FUBP1, G3BP1, G3BP2, G6PD, GBP1, GM2A, GMPR, GNAS, GNAZ, GNG11, GNG12, GP1BB, GP5, GP6, GP9, GPI, GPX1, GRB2, GSTP1, GYG1, GYPA, GYS1, H1-2, H1-5, H2AC18, H2AZ2, H2BC15, H3-7, HADHA, HAPLN1, HAPLN3, HAS1, HBD, HBG1, HCK, HDAC2, HDGFL2, HK1, HLA-B, HLA-C, HLA-DPA1, HLA-DPB1, HLA-DQA1, HLA-DQB1, HLA-DRA, HLA-DRB1, HMGB2, HNRNPA2B1, HNRNPA3, HNRNPD, HNRNPH1, HNRNPK, HNRNPM, HNRNPU, HNRNPUL2, HP1BP3, HPRT1, HSD17B12, HSD17B4, HSPA4, HSPE1, HTATSF1, HTRA1, HUWE1, ICAM1, IDH2, IFI35, IFITM3, IGFBP3, IGFBP6, IL16, ILK, INPP5A, IQGAP1, IQGAP2, ISLR, ITGA2, ITGA2B, ITGA5, ITGA6, ITGAL, ITGAM, ITGAV, ITGAX, ITGB3, JAM3, KALRN, KCTD12, KHSRP, KIAA0513, KIF2A, KRAS, LAIR1, LAP3, LASP1, LCN2, LCP2, LGALS1, LGALS3, LGALSL, LHFPL2, LILRB1, LILRB2, LILRB3, LILRB4, LIMS1, LMAN2, LMNA, LMNB1, LPL, LRRC25, LRRFIP1, LTA4H, LTBP2, LYZ, MACROH2A1, MAP3K19, MAPRE2, MARCKSL1, MASP1, MATR3, MBP, MDH1, MDH2, ME2, MGLL, MLEC, MMP1, MMP3, MMP9, MMRN1, MNDA, MOSPD2, MPO, MTPN, MVP, MYADM, MYCT1, MYLK, MYO18A, NAGK, NAMPT, NAP1L4, NAPA, NASP, NCAM1, NCAN, NCF1, NCF2, NCK2, NCKAP1, NDRG1, NELL2, NEXN, NIBAN1, NME1, NNT, NOL3, NPM1, NPTN, NRCAM, NRDC, NSF, NT5E, NUCKS1, NUCLEOLIN, OIT3, OLFML2B, OSTF1, OTUB1, P2RX1, PA2G4, PAICS, PAK2, PAM, PARK7, PARVB, PCBP1, PCBP2, PCCB, PCDH18, PCMT1, PCNA, PCOLCE, PDCD10, PDCD6, PDE5A, PDIA6, PDLIM1, PDPN, PEBP1, PF4, PFKP, PGAM1, PGD, PGM1, PHB2, PI16, PKHD1L1, PKM, PLEK, PLEKHO2, PLIN3, PLXNB1, PLXNB2, PMEL, PML, PODXL, POLR2A, POLR2E, PPA1, PPBP, PPIF, PPM1G, PPP1CA, PPP1R12A, PPP1R9B, PPP4R2, PPP4R3A, PPP6C, PPP6R1, PPP6R3, PRDX5, PRKACA, PROC, PRPF8, PSMA2, PSMA3, PSMA4, PSMB1, PSMB10, PSMB4, PSMB7, PSMB9, PSMC1, PSMC2, PSMD1, PSMD11, PSMD2, PSMD4, PSMD7, PSME1, PSME2, PSTPIP2, PTBP1, PTGFRN, PTGS1, PTMS, PTPN6, PTPRA, PTX3, PYCARD, RAB10, RAB14, RAB1A, RAB27B, RAB35, RAB5B, RAB5C, RAB8B, RAD23B, RALA, RALB, RALY, RANGAP1, RAP2B, RASA3, RASGRP2, RBBP4, RBBP7, RCN1, RDX, REEP5, RELN, RGS10, RHAG, RHOA, RHOG, ROCK2, RP2, RPL11, RPL15, RPL17, RPL18, RPL18A, RPL29, RPL3, RPL30, RPL4, RPL5, RPL6, RPL7, RPL7A, RPN1, RPS13, RPS14, RPS16, RPS18, RPS19, RPS2, RPS20, RPS25, RPS28, RPS3, RPS3A, RPS4X, RPS8, RPS9, RPSA, RRAS, RSU1, RWDD1, S100A10, S100A11, S100A12, S100P, SAA1, SACM1L, SAFB, SAMHD1, SART3, SASH3, SEC22B, SELP, SEPTIN11, SEPTIN5, SEPTIN6, SEPTIN7, SERPINB1, SERPINB6, SERPINB9, SERPINE1, SF3B3, SH3BGRL, SH3GLB1, SIGLEC16, SIGLEC9, SIRPA, SLC14A1, SLC16A1, SLC16A3, SLC16A7, SLC1A4, SLC29A1, SLC39A14, SLC3A2, SLC43A3, SLC44A1, SLC44A2, SLC4A1, SMIM1, SNAP29, SNCA, SND1, SNRNP200, SOD1, SOD3, SPTA1, SPTAN1, SRGN, SRI, SRL, SRP14, SRP68, SSBP1, STAT1, STAT3, STAT5B, STEAP4, STIM1, STIP1, STK24, STX11, STX4, STXBP3, SULT1A4, SUPT6H, SVEP1, SYK, SYTL4, TALDO1, TARS1, TBXAS1, TCP1, TGFB1, TGOLN2, THY1, TIMP2, TKT, TLR2, TMED10, TMED2, TMOD1, TMOD3, TMSB10, TNFAIP6, TNFAIP8, TOP2B, TPD52L2, TPM1, TPM4, TPP1, TPP2, TPPP3, TPR, TPT1, TREML1, TRIM26, TSPAN9, TST, TUBA8, TUBB1, TUBB4B, TWF2, TXN, TXNDC15, TYMP, TYROBP, UBA1, UBE2N, UBE2R2, UGDH, UGP2, UQCRC2, USO1, USP47, UTRN, VAMP3, VAMP5, VAMP8, VAPA, VARS1, VAT1, VDAC1, VDAC2, VDAC3, VIM, VPS13A, VSIR, VWF, WARS1, WASF2, WASHC3, WASHC4, WASHC5, WBP2, WDR44, WTAP, XRCC5, XRCC6, XYLT1, YARS1, ZC3H18, ZG16B, ZMPSTE24, ZNF326, ZRANB2

Column: Table_12.xlsx-Supplementary_Table_12-Unnamed_4
Caption: and no iridocyclitis. The list of proteins belonging to selected modules is shown in **Supplementary Table 12**  Click here for additional data file
Genes (609): ABHD14B, ABI1, ABI3BP, ACAN, ACLY, ACTA1, ACTB, ACTR2, ACTR3, ADAM10, ADAMDEC1, ADGRF5, ADH5, AEBP1, AFM, AGFG1, AGRN, AGT, AHSG, AKAP12, AKR7A2, ALCAM, ALDOA, ALOX12, AMBP, ANGPT1, ANGPTL3, ANO6, ANXA1, ANXA3, ANXA5, ANXA7, AP3B1, AP3D1, APLP1, APMAP, APOA1, APOA2, APOA4, APOB, APOBR, APOC4, APOD, APOF, APOH, APOL1, APOM, APP, ARF1, ARF4, ARF6, ARHGAP1, ARHGAP18, ARHGDIA, ARHGDIB, ARMH4, ARPC1B, ARPC2, ARPC3, ARPC4-TTLL3, ARPC5, ARRB1, ASGR2, ASPH, ATP6V1A, ATRN, B2M, B3GALNT1, B3GNT2, BCAP31, BGN, BSG, BTD, C11orf58, C1R, C1S, C1orf56, C4BPB, C5, C6, C9, CA2, CACNA1F, CADM1, CALCOCO1, CALU, CAMP, CAP1, CAPN1, CAPN2, CAPNS1, CAPZA1, CAPZA2, CAPZB, CAT, CBX3, CCAR1, CCAR2, CCDC9, CCT2, CCT3, CCT4, CCT5, CCT6A, CCT8, CD109, CD14, CD226, CD248, CD276, CD34, CD36, CD44, CD5L, CD9, CD93, CD99, CDC37, CDC42, CDH1, CDH13, CDH19, CDH23, CDH5, CDH6, CETP, CFD, CFH, CFL1, CHGA, CHGB, CHL1, CHST12, CHST3, CIAO2A, CLEC11A, CLEC3B, CLIC1, CLIC4, CLINT1, CLSTN1, CLU, CMPK1, CMTM6, CNN2, CNP, COL11A1, COL11A2, COL12A1, COL18A1, COL2A1, COL6A1, COL6A2, COL6A3, COLEC11, COLEC12, COMP, CORO1A, CORO1C, COTL1, CPB2, CPN2, CRKL, CRP, CRTAC1, CSF1, CSF1R, CSPG4, CSRP1, CST3, CTHRC1, CTTN, CYFIP1, DAAM1, DAG1, DBNL, DCD, DDB1, DIAPH1, DKK3, DMP1, DNAJA2, DNM1L, DNM2, DPYSL2, DRAP1, DRG2, DSPP, DUSP3, ECE1, ECM1, ECM2, EEF1A1, EFEMP1, EFHD2, EFNB1, EHD1, EHD3, EIF3A, EIF3B, EIF3D, EIF3E, EIF3F, EIF3G, EIF3H, EIF3I, EIF3J, EIF3K, EIF3L, EIF3M, EIF4A1, EIF4A3, EIF5, EIF5A, EMCN, EMILIN1, ENO1, ENO2, ERBIN, ERP44, ESAM, EZR, F11R, F12, F13A1, F13B, F7, FAP, FAT1, FBLN1, FBN1, FCAMR, FCER1G, FCGR2A, FCGR3A, FDPS, FERMT3, FETUB, FGFBP2, FGFR1, FGL1, FHL1, FIP1L1, FIS1, FLNA, FLT4, FMNL1, FMOD, FN1, FNBP1, FSTL1, FUBP1, FYB1, G3BP1, G3BP2, G6PD, GAPDH, GCA, GDI1, GDI2, GET3, GMFG, GNA13, GNAI2, GNAQ, GNAZ, GNB1, GNG11, GOLIM4, GOLM1, GOLM2, GP1BB, GP5, GP9, GPI, GPLD1, GPX1, GPX3, GRB2, GSTO1, GSTP1, H2AC18, H2AZ2, H2BC15, H3-7, H3C15, H4C1, HCLS1, HDGF, HEG1, HLA-A, HLA-B, HLA-C, HMGB1, HNRNPA2B1, HNRNPA3, HNRNPC, HNRNPD, HNRNPH1, HNRNPM, HP1BP3, HPR, HRG, HS6ST3, HSP90B1, HSPA1B, HSPA4, HSPA8, HSPB1, HSPG2, ICAM2, ICAM3, IDH1, IGFBP3, IGFBP6, IL16, ILK, INPP5A, IQGAP2, ITGA2, ITGA2B, ITGA5, ITGA6, ITGB1, ITGB3, ITIH2, ITLN1, JAM3, JCHAIN, KHSRP, KNG1, KPNB1, KRAS, LAMB1, LAMC1, LBP, LCAT, LCN2, LCP1, LDHA, LDHB, LGALSL, LHFPL2, LIMS1, LRP1, LTBP1, LUM, LY6G6F, LYN, LYVE1, MACROH2A1, MADCAM1, MARCKS, MASP1, MASP2, MATR3, MBL2, MGP, MIA3, MMP2, MMP9, MPO, MSN, MTPN, MXRA5, MYH9, NAMPT, NAPA, NASP, NCAM1, NCAN, NCF1, NCKAP1, NEO1, NIBAN1, NID1, NME1, NME1-NME2, NPM1, NRCAM, NRP1, NRP2, NUCB1, NUCLEOLIN, OAF, OGN, OIT3, OMD, OTUB1, P2RX1, PA2G4, PAFAH1B1, PARK7, PARVB, PCBP1, PCBP2, PCDH12, PCMT1, PCNA, PCSK9, PCYOX1, PDCD10, PDCD6IP, PDE5A, PDGFRB, PDIA4, PEBP1, PECAM1, PEDS1-UBE2V1, PFKP, PFN1, PGAM1, PGD, PGK1, PGLYRP2, PI16, PKM, PLEK, PLP2, PLTP, PLXDC1, PLXDC2, PLXNB1, PMEL, PNP, PODXL, PODXL2, POLR2A, PON1, PON3, PPIA, PPIB, PPP1CA, PPP1R12A, PPP2R1A, PPP4R2, PRAP1, PRDX1, PRDX5, PRDX6, PRG2, PRG4, PRKACA, PRKAR1A, PRKCB, PRKCSH, PROC, PROS1, PSME1, PSME2, PSTPIP2, PTBP1, PTGDS, PTGFRN, PTMA, PTMS, PTPN6, PTPRF, PTPRG, PTPRJ, PTPRZ1, QSOX1, RAB10, RAB11B, RAB14, RAB1A, RAB1B, RAB27B, RAB2A, RAB5C, RAB6B, RAB7A, RAB8A, RAB8B, RAC1, RAC2, RAD23B, RALA, RALB, RAN, RANBP1, RAP1B, RAP2B, RASA3, RASGRP2, RBBP7, RBP4, RELN, RGS10, ROCK2, RPL30, RPL5, RPLP0, RPLP1, RPS19, RPS25, RPS28, RPS3A, RPS4X, RPS8, RPSA, RRAS, RSU1, RTN3, S100A12, S100A4, S100P, SAMHD1, SAR1A, SDC1, SDC4, SDF4, SEC22B, SELENOP, SELL, SELP, SELPLG, SEPTIN11, SEPTIN5, SEPTIN6, SEPTIN7, SERPINA3, SERPINA4, SERPINB1, SERPINB6, SERPINB9, SERPINC1, SERPIND1, SERPINF1, SERPINF2, SERPING1, SEZ6L, SEZ6L2, SH3BGRL, SH3BGRL3, SH3GLB1, SHBG, SIGLEC16, SLC2A3, SLC43A3, SLC44A1, SLITRK1, SNAP23, SND1, SOD3, SPARC, SPARCL1, SPN, SPP1, SPP2, SRC, ST8SIA4, STAT3, STIP1, STK24, STOM, STX11, STX4, STXBP2, STXBP3, SULT1A4, SUPT6H, SUSD5, SVEP1, SYK, SYTL4, TAGLN2, TALDO1, TCP1, TFRC, TGFB1, TGFBI, TGOLN2, THBS2, THBS3, THBS4, TKT, TLN1, TMOD3, TMSB4X, TNC, TNXB, TPD52L2, TPI1, TPM3, TPT1, TTR, TWF2, TXNDC15, TYMP, UBA1, UBE2L3, UGP2, VASN, VASP, VCAM1, VCAN, VCL, VGF, VNN2, VSIR, VTN, WDR1, WDR44, YARS1, YWHAB, YWHAZ, ZG16B, ZYX

Column: Table_7.xlsx-Suppl_Tab_7-Unnamed_3
Caption: levels of circulating EV-prots. The complete list of differentially regulated EV-prots is reported in **Supplementary Table 7**  Click here for additional data file
Genes (196): ABI3BP, ACTA1, ACTB, ACTN1, ACTR2, AEBP1, AFM, ALDOA, ANK1, ANXA1, ARHGAP1, ARHGDIA, ARHGDIB, ARPC1B, ARPC2, ARPC3, ARPC4-TTLL3, ARPC5, ASGR2, ASPH, BCHE, BIN2, BTD, CA1, CAP1, CAPN1, CAPZA1, CAPZB, CAT, CD151, CD248, CD36, CD9, CDC42, CDH11, CDH13, CDH5, CFHR1, CLEC3B, CNDP1, COL12A1, COL2A1, COL5A2, COL6A1, COL6A3, COLEC10, COLEC11, CPB2, CPN2, CSF1, CSPG4, CSRP1, DMP1, ECM1, ECM2, EEF1G, EFEMP1, EHD3, EZR, F11R, F12, F13A1, FAP, FBLN1, FBLN2, FCER1G, FERMT3, FGFBP2, FLNA, FSTL1, GAPDH, GCA, GDI2, GNA13, GNAQ, GOLIM4, GPLD1, GSTO1, GSTP1, H3C15, H4C1, HCLS1, HEG1, HLA-A, HLA-B, HMGB1, HNRNPC, HP, HRG, HSPA1B, HSPA8, HSPB1, HSPG2, IGFALS, IGFBP3, ITGB2, ITIH4, KIAA0513, LCP1, LDHA, LRP1, LYN, MASP1, MBL2, MMP19, MMP2, MPP1, MXRA5, MYH9, MYL12A, MYL6, NEO1, NME1-NME2, OAF, OMD, PCDH12, PECAM1, PFN1, PGAM1, PGK1, PI16, PKM, PLEK, PLXDC1, PLXDC2, PODXL, PODXL2, PON3, PPIA, PRDX1, PRKAR1A, PROC, PSMA1, PSMA4, PSMA5, PSMA7, PSMB4, PSMD14, PTPRF, PTPRG, QSOX1, RAB10, RAB11B, RAB1B, RAB5C, RAB7A, RAB8A, RAC1, RALA, RALB, RAN, RAP1B, RTN4, S100A8, S100A9, SAA1, SAA2, SERPINA4, SERPINA5, SERPINB1, SERPINC1, SERPIND1, SH3BGRL3, SHBG, SKAP2, SLC2A3, SNAP23, SPN, SPP2, SPTB, SRC, STX11, STXBP2, SUSD5, TAGLN2, TALDO1, TGFBI, THBS2, THBS3, TLN1, TPI1, TPM3, TPM4, TTR, TUBA1B, TUBA4A, TUBB, TUBB4B, TXN, UBC, VASN, VASP, VCL, WDR1, ZG16B, ZYX

Column: fimmu-14-1134747.nxml--Gene_names
Caption: of 33 and 28 EV-prots exclusively expressed in SF or PL groups, respectively (p-value<0.0001, **Table 3**)  List of EV-prots exclusively expressed in SF_OJIA respect to PL_OJIA samples a WASH3PHNRNPH1FMNL1CSTBCD74CTSGHAPLN1ITGAMHIST1H1CNCLITGAXCOL5A1FCGR2BIQGAP1CD97CRIP2S100A10SIRPAAHNAKEFTUD2PCOLCESAFBHNRNPUL2ARHGAP30ANKRD44EFHD2KCTD12ANP32ENUCKS1RALYCCDC9NPTNTGFB1SEPT6TSPAN9CMTM5SELPRELNRAB27BPLXNB1CA2PPBPITGA2BALADGP9ALOX12GP5TPM4CTTNINPP5ARASA3MAPRE2MYLKLGALSLPSMB7JAM3TUBB1PARVBGP6
Genes (57): AHNAK, ALAD, ALOX12, ANKRD44, ANP32E, ARHGAP30, CA2, CCDC9, CD74, CMTM5, COL5A1, CRIP2, CSTB, CTSG, CTTN, EFHD2, EFTUD2, FCGR2B, FMNL1, GP5, GP6, GP9, H1-2, HAPLN1, HNRNPH1, HNRNPUL2, INPP5A, IQGAP1, ITGA2B, ITGAM, ITGAX, JAM3, KCTD12, LGALSL, MAPRE2, MYLK, NPTN, NUCKS1, NUCLEOLIN, PARVB, PCOLCE, PLXNB1, PPBP, PSMB7, RAB27B, RALY, RASA3, RELN, S100A10, SAFB, SELP, SEPTIN6, SIRPA, TGFB1, TPM4, TSPAN9, TUBB1
